Paper: PMC7433810
Gene lists read by software from the paper's tables and supplementary files (Rummagene). Names were converted to human gene symbols, whatever the organism studied; row order is not kept.

Column: CAM4-9-5960.nxml--Marker
Caption: correlated with IPSLUAD included CD4 for CD4 T cells, CD66b and CD11b for neutrophil, CD**5**  Correlation analysis between IPSLUAD and immune cell markersLow, median (IQR)CD8+ T cellCD8ACD8BCD4+ T cellCD4NeutrophilCD66bCD11bNatural killer cellCD56CD16CD94M1 MacrophageCD86CD80iNOSM2 MacrophageCD163CD206MonocyteCD14CD33CD172aB cellCD19CD79ADendritic cellCD11cCD205HLA‐DRATfhBCL6CD185CD278Th17CD196RORCSTAT3Th1CD183T‐betSTAT1STAT4TregFOXP3STAT5BTGFβCD304HELIOS
Genes (27): STAT1, CXCR5, CD163, BCL6, CD80, CD33, CD8B, CCR6, ICOS, RORC, CEACAM8, STAT3, CD79A, IKZF2, KLRD1, CD19, MRC1, STAT4, FOXP3, CD86, CD4, STAT5B, CD14, NRP1, NCAM1, CD8A, CXCR3

Column: CAM4-9-5960-s006.xlsx-Sheet1-Song_et_al
Caption: we compared IPSLUAD with other immune‐related signatures ranging from three to thirty genes (Table **S3**)  Table S3  Click here for additional data file
Genes (30): CD79A, CCL20, CTF1, GPI, MAP3K8, PIK3CG, IL23R, ADM, PDGFB, IL22RA1, PSMD2, HSPA2, PTPN6, LGR4, RXRB, XCR1, PSMC6, AP3B1, HSPA4, DKK1, ADIPOR2, ANGPTL4, RELA, RFXAP, HGF, VEGFC, PAK4, SHC1, HLA-DOB, LIFR

Column: CAM4-9-5960-s005.xlsx-Gene_list-TMEM51
Caption: chosen. 133 genes were screened out and selected for constructions of subsequent models (Table **S2**)  Table S2  Click here for additional data file
Genes (131): MRPL15, SEMA4B, PCNA, STC1, VDAC2, BZW2, CDCP1, TTLL12, KPNB1, SLC38A1, RDX, CFL1, CISH, ZWINT, IGF2BP2, CTSH, MDH1, CBX3, PTTG1, RANGAP1, KPNA2, TMX1, EIF2S2, PPM1G, TFG, EIF4G1, FOLR2, CCNB2, ST3GAL4, SASH3, CCT7, FOSL1, LTB, LDHA, AHSA1, EIF2S3, BOP1, FOLR1, RRM2, GGT6, SEC13, NBDY, CORO1C, PSMB7, FKBP3, TRIP13, RNASE1, TUBA1B, YWHAG, UBE2T, DARS1, ADA2, LMNB2, FGL2, UBALD2, CKAP4, MTHFD2, CMAS, GOLT1B, TRIM28, KCNQ1, ITGA6, RUVBL2, NPC2, MCM4, FOXM1, CCT4, SUSD2, TXNDC11, TIMELESS, SLC27A4, POLD2, KIFC1, PXMP4, PSMD11, CACNA2D2, P4HA1, TACC3, SQLE, DARS2, ADIPOR2, OSGIN2, TPX2, ATAD2, SFTPB, USP5, PSMA5, FKBP4, PPIA, HERPUD1, HSPD1, FARSB, STRAP, DDX56, GAPDH, TMX2, CDCA5, MRPL47, CYP4B1, ECT2, NUSAP1, CCNB1, BIRC5, MRPL51, UBE2S, RRM1, EIF4A3, TOP2A, AP2M1, EIF6, TUBA1C, LRRC59, TIMCC, PSME3, TUBA4A, DERA, PCBP2, RACGAP1, CEP55, GTF3C6, TPI1, FUCA2, RAC1, PSMC3, PTGES3, TMPRSS2, BMAL2, PTPRC, SNRPA, PSMD2, RALB

Column: CAM4-9-5960-s004.xlsx-Yellow-Unnamed_0
Caption: A total of 1034 genes were selected through previous steps (Table **S1**)  Table S1  Click here for additional data file
Genes (270): CD53, TREM2, HCST, CTSC, C1QA, MDFIC, LIPA, IDS, MFSD1, GPR183, SPP1, GRB2, HERPUD1, MRC1, CTSD, CSF1R, CHIT1, SDCBP, RHOA, LY86, ATP6V1B2, DNASE2, AIF1, TCN2, RNH1, MAPKAPK3, TGM2, EVI2B, PSAP, TNS3, ETV4, MAFB, ZNF385A, AP1B1, CYP1B1, GRN, LAMP2, CCL18, CSK, SMAP2, LYN, SASH3, CAPG, RAC2, PEA15, RGS1, MSN, AP1M2, AHNAK, CDK2AP2, CSF1, IER3IP1, TWF2, RAPGEF1, MARCO, APOBEC3C, DERL3, ALOX5, TGFB1, NCF2, CYBB, CD83, FCER1A, CORO1A, HID1, GM2A, RHOG, FCGR2A, GNAI2, DUSP4, SELL, PTAFR, RETN, CCL13, CTSZ, LITAF, DAB2, MZB1, BCL2A1, TM7SF2, SYK, NINJ1, NR2F6, CD2, CD27, MSR1, CCL19, TNFRSF1B, SEL1L, TRIM22, CREBL2, GSTP1, TLN1, ALOX5AP, CD37, TLR2, CYP27A1, STARD10, CRYBG1, UBA7, ID1, MNDA, IL4I1, ANKRD22, NCF4, TMEM109, TNFSF12, DPM2, FOLR2, CD3E, JCHAIN, TMEM51, ARHGDIB, F13A1, SLAMF8, FCMR, ADGRE5, VSIG4, SPI1, NUPR1, FCGR3A, CTSB, ARL6IP5, FERMT3, CARD11, SDC3, CCR1, FDCSP, TPP1, PLA2G7, MPEG1, LARGE2, SLAMF7, SNX10, KCTD12, PDIA3, CLEC2B, ADA2, LXN, ACSL1, SIRPA, IMPA2, IL2RG, ARHGAP18, PTGDS, MCEMP1, DPYD, LCP1, ADAM8, ARHGAP4, CORO1C, CD48, APOE, GPNMB, SLC7A2, FPR3, FBP1, MAN2B1, MS4A6A, PLXND1, MOB3A, SELPLG, FGL2, ATP6V0D1, ACP5, CXCL13, ITM2A, MS4A7, CCDC69, FCGBP, PLA2G4A, TSPAN4, PIM2, GLIPR2, UBE2J1, CCL2, GLUL, IL27RA, GIMAP4, ARHGAP45, TNIP1, SLC75A1, CD40, OSTF1, NOL3, C3AR1, GMFG, CD74, TNFAIP3, CRTAP, ARPC2, IGLL5, IL7R, TENT5C, PLTP, HSD17B14, CPVL, TNFRSF14, MS4A4A, S100B, ITGB2, IRS2, SRGN, CTSO, FKBP2, MYD88, OLR1, SLCO2B1, CD52, ATP1B1, CD4, LTB, GPSM3, C1QB, HMOX1, CD3D, SH3KBP1, CD14, PLEKHO2, LST1, CD163, CD44, YWHAH, PLA2G2D, HEXB, MMP9, COLEC12, LAPTM5, ETS1, CD79A, MGAT1, OBSL1, PLPP2, CCL17, LSP1, PIM3, CHST11, CLIC2, SH3BGRL, SAMHD1, CXCR4, TYROBP, METRNL, RENBP, CTSS, LGMN, LGALS9, SOCS1, NRP1, MAN1A1, PTPRC, C5AR1, TESC, ACP2, COTL1, RNASE6, PLEK, IFI16, GPT2, NAGA, HCLS1, APOC1, ADAMDEC1, CST7, GNA15, FCER1G, C1QC, SPRED1, PRNP, SLFN5

Column: CAM4-9-5960-s004.xlsx-Blue-Unnamed_0
Caption: A total of 1034 genes were selected through previous steps (Table **S1**)  Table S1  Click here for additional data file
Genes (759): MED10, AHCY, FAM32A, DDOST, SF3A2, ECT2, AP2S1, DNAJB1, RNASE1, MVP, NRAS, TIMCC, HGH1, TMX1, ANXA7, SLC25A39, KIF2C, MLF2, TPI1, SFTPD, UBE2E3, DUSP5, ATP6V1A, SLC25A3, LTBR, ATAD2, DGAT1, DNAJB11, PKM, FAM50A, TUBA4A, SKP2, ATP1B3, DVL3, CSAG1, BASP1, THEM6, STMN1, IMMT, DCTN2, BNIP3, PSMD2, CCT5, IDH3B, CMAS, NPDC1, PPP3R1, FZD6, H2AZ2, DYNLRB1, SARAF, EIF2S2, PATL1, M6PR, DRAP1, SLC16A1, EFS, EEF1D, SNRPB, TSEN34, TFRC, HMGB2, CTSH, PNMA5, MOGS, PTDSS1, CBX3, HILPDA, EYA2, ABO, ASF1B, C16orf89, SGTA, PSMD10, CPNE1, COXFA4L3, TCEAL9, DDX39A, NELFB, ELOC, PFN2, UBE2L3, GSDMD, LRRC42, TIMM23, SDHA, TACC3, MYBL2, LSM4, EIF4A3, COLGALT1, NCLN, FARSB, PAK2, SIX2, CIRBP, FKBP4, YPEL3, ZNF703, CTPS1, YWHAG, TMEM185B, POLDIP2, RAN, TM7SF3, GRINA, EIF5B, AURKB, RAB7A, ACTL6A, TNFRSF1A, MAPRE1, SINHCAF, KRT8, HSD17B10, EBP, GOT1, ADRM1, RHNO1, PSMA5, RIPK2, CSE1L, ATP5F1A, SPINDOC, CLNS1A, RND3, SLC52A2, UBE2S, MMD, PNMA1, LMNB1, PABPC1, COPS7A, NOP2, FKBP10, SELENBP1, MAGEF1, THAP7, HSPD1, SNX6, CHRAC1, RAC1, MTPN, PMAIP1, TMPO, LONP1, BEX2, BMAL2, PCNA, STING1, PGAM1, MRPS2, CPD, MSH2, CENPB, RTN4, UNG, TCF3, BIK, HMGN2, CHMP4B, MCRS1, KPNA2, DERA, PIP4K2C, MRPS35, TIMELESS, CDCA7, H1-0, CS, TCP1, TUBA1C, EIF1, GDI1, NCEH1, GLUD1, ENO2, ACOT7, GSS, ATP5F1B, MCM4, SUSD2, DDX56, AP2M1, KCNQ1, EIF3H, ATN1, NUP210, PGK1, RAB10, ARPC5L, WFDC2, SLC34A2, MLF1, PBXIP1, XPO1, COL2A1, TMX2, TUBB2B, UBE2T, SNRPA, MKI67, CDH2, CALU, CACNA2D2, MTA2, DSP, U2AF2, DHCR7, SAMD1, SF3B6, TUBA1B, PRAME, KCTD5, SEC23A, ACTG1, PSME3, DOK4, BZW1, UBL4A, TUBG1, DDX23, PLOD2, MDH1, NCAPH2, ALYREF, POLR2E, YWHAQ, SEC13, DYNC2I2, UBE2C, SRSF7, EBNA1BP2, RHOBTB2, TNNT1, KPNB1, TRIM28, PTTG1, E2F4, LAMC1, CDKN2A, WBP11, AGR3, CST3, BAX, B4GALT2, SLC35F6, ADISSP, CEBPZ, PSMA6, ACAA2, RALY, VPS26A, PUF60, PARL, CDCA5, SEPHS2, ITM2B, PXMP4, SFTA2, PKN1, ABHD12, HSF1, FOXM1, VPS28, MEX3D, KHSRP, PPP1R14B, DERL1, PGM1, HSPA1B, OTUB1, KRT18, CDC25B, EMD, RTRAF, MCM3, MALL, BZW2, KIFC1, DNM1L, TOMM34, IPO5, NAA50, CKAP4, CDCA4, ASPH, LIN28A, SCRIB, HSP90AA1, TPX2, ZC3H15, SLC25A5, GGT6, IRAK1, TM9SF4, HK2, SRSF3, DDX49, PARP10, STC1, EIF6, LAPTM4B, CDC123, CRKL, MLLT11, MAGEA12, JAG1, LAGE3, ACP1, BOP1, RDX, NINJ2, SLC22A3, TRIB3, MTHFD2, RAP2B, AIMP2, TCEAL8, CCT8, E2F1, DARS2, GAPDH, P4HA1, USP39, CYC1, RPIA, CENPW, TMEM132A, MYC, HMCES, ALPL, MAGEA3, WDR18, APMAP, RPN2, NCBP2, CCT4, TARS1, SAE1, ARHGDIA, ACSL5, JUP, NSUN2, MAP4K4, C11orf24, SSR3, FUCA2, SKAP2, UBC, EIF4G1, CCNB2, GNPDA1, HM13, RBBP7, AHSA1, ACTR3, PPM1G, NLRP2, RRAGA, RPS6KA2, ZDHHC4, BRMS1, SNRPD3, VBP1, YKT6, H1-10, RNF26, HLTF, DDIT3, DPP3, KEAP1, RAB1A, MGLL, RAB2A, TRADD, SMS, MBD6, RRS1, GPAA1, STIP1, USP5, SFTPB, DARS1, NBDY, GANAB, ACLY, STRAP, ERMP1, FUNDC1, PTGES, ZNF185, DENR, TXNDC11, SCTR, PSMD3, RAB5C, CHMP1A, CDC37, CALM3, PIM1, HMGB3, GHITM, SET, CFI, SCD, TOMM70, NABP2, PPIF, MRPL37, CDK4, PRMT1, IARS1, GOLT1B, CDCP1, HMGB1, RACGAP1, UBE2E1, ARF4, PAIP1, EXT2, CD109, MAF1, NOLC1, HMGA1, TMEM230, NDRG1, TOMM22, MAP2K2, NDUFA10, TMEM70, AURKA, SLC27A4, MRPL47, NT5C3B, IGF2BP2, PYCR1, HNRNPAB, SRSF9, PYGL, OXCT1, CDCA8, SLC22A31, TPD52L2, SEC61A1, DKC1, SHARPIN, LRPPRC, MAZ, PCBP2, HIF1A, MEST, ST14, PSMC3, SSB, CCT7, PCGF2, SQLE, KARS1, EXOSC4, CCDC86, NAPSA, RTN3, XPOT, SEMA4B, EIF3B, DLD, MYL6B, VAT1, SKA2, SNRPF, MAGOH, PHGDH, ST3GAL4, EIF1AX, MRPL15, EIF2S3, MED21, POLE3, SOD3, TUSC3, NRBP2, ANP32B, RBBP8, ST3GAL5, ERRFI1, PPIH, RANBP1, RFC4, SLC25A1, PTGES3, HSPA13, DCBLD2, WDR45B, KIAA2013, MTCH2, ALOX15B, OSGIN2, NSDHL, NOP56, PSMB7, FCGRT, CD81, FARSA, MROH6, GOT2, RAD21, SLC20A1, MRPL45, ZNF622, DCUN1D5, TCF19, SYTL1, MMP12, INSIG1, PDCD6, SLC6A8, DDB1, LDHA, PTGES2, PAX9, FMO5, SH3GL1, ERG28, RBPMS, ATIC, TOP2A, PPP1CC, AMFR, AATF, OS9, MLPH, CANT1, P3H4, AQP3, KIF1A, ZWINT, C11orf68, DPP7, LDHB, LSG1, NDUFS6, PGAM5, FKBP3, PDIA6, YBX1, CUEDC2, CAD, CDK16, RFC2, TAF13, YBX3, SLC35F2, RFTN1, PAICS, GNG5, MUC1, CTNNAL1, PTMS, PXN, GDI2, GFUS, UBE2M, CDC20, PEBP4, ABCF2, HSP90B1, NUSAP1, EIF3A, CTDNEP1, RRM2, RALA, RAB1B, AZIN1, SLC1A5, RANGAP1, COPG1, RASSF7, MORF4L2, COPB2, FN3KRP, PLOD1, MRPS16, PRPS1, TRIP13, RDH11, DDX1, HSPBP1, ENOPH1, C1orf116, HDAC1, SFXN4, KLHL5, YDJC, CCDC124, DEK, ATP2C1, CLIC3, MEGF6, TMPRSS2, FOSL1, RCC1, SMARCB1, GPRC5C, GIT1, SNRPB2, TSPAN6, CIAO1, GINM1, ALDOC, TFG, NRBP1, PLIN2, RUVBL2, VPS25, SRM, AKIRIN2, ALDH2, ERAL1, TMEM243, CDC34, PHB2, PEG10, HNRNPF, ABHD14B, NRSN2, GGH, MCM6, NAPRT, PSMC5, SYPL1, PSMB2, STX5, CDH3, UBXN1, TRIT1, CYP4B1, UBALD2, SLC39A4, FBXO32, ZDHHC12, ARMC1, GTF3C6, MRPS26, FKBP1A, AAMP, KPNA3, CEP55, LRRC59, SCARB1, MRPL51, B3GAT3, FEN1, TMEM63A, CDV3, SART1, WDR43, EI24, GGCT, C8orf33, NACC1, POFUT1, BCAS2, SLC29A2, ATP13A4, HSPA8, PREB, CPSF1, NPC2, PSAT1, PDIA5, MCM2, TMEM123, COASY, UBTD1, BIRC5, TCEA1, TBL1XR1, ATP13A3, NT5DC2, FADS2, FOLR1, POLR2H, PSMD7, MELTF, B3GNT8, CFL1, SLC33A2, SNX7, RNASEH2A, ERGIC2, TMEM163, DEGS1, TMEM203, EPCAM, ADIPOR2, POLD2, NCAPD2, NOP58, OLA1, TTLL12, RPS6KA4, FTSJ1, CISH, MRTO4, PA2G4, AK1, MTFR1, DDX21, TP53INP1, IDH3G, ARL6IP1, RHPN1, NDUFA8, SHMT2, SURF2, HMGN4, MDK, HRAS, SLC2A3, ATF4, BEX3, PCMT1, ENO1, SLC38A1, ITPA, SF3B2, CAPN8, CALR, FSTL3, LMNB2, SSRP1, PTMA, ESRP1, PPIA, PRPF19, RALB, GTF3C5, PAK1IP1, PRPF31, MYCN, CNP, ITGA6, CXCL16, RPF1, RRM1, PDIA4, CCNB1, KIF22, HMGCS1, PSMD11, EXOSC5, TUBB4B, SIGMAR1, APOBEC3B, MACROH2A2, VDAC2, SLBP, DNAJA1
